Paper: PMC8235981
Gene lists read by software from the paper's tables and supplementary files (Rummagene). Names were converted to human gene symbols, whatever the organism studied; row order is not kept.

Column: BMRI2021-5551207.nxml--Gene
Caption: ChamQ SYBR qPCR Master Mix (Nanjing, China) and specific primers (Generay Biotech, Shanghai, China, **Table 1**)  The sequences of primers for RT-PCR analysisGAPDHPOSTNAPBB1IPMMP9NPPADLK1HMGCLL1XR_001792829.1TCONS_00023192TCONS_00043233TCONS_00037188TCONS_00023871TCONS_00026533
Genes (7): APBB1IP DLK1 GAPDH HMGCLL1 MMP9 NPPA POSTN
